Paper: PMC11192728
Gene lists read by software from the paper's tables and supplementary files (Rummagene). Names were converted to human gene symbols, whatever the organism studied; row order is not kept.

Column: 41598_2024_Article_65159.nxml-Table_3-Functions; 41598_2024_Article_65159.nxml-Table_4-Function
Genes (8): F8 F7 F3 F5 F9 ATP5PF F2 F10
